Source: Rummagene, which extracts columns of genes from supplementary tables. Genes are given as human symbols even where the study used another organism, and not in the table's order.

Genes (50): ATP6AP1, BRD2, COMT, CSNK2A2, CSNK2B, CUL2, DCTPP1, EDEM3, EIF4E2, EIF4H, ERO1B, F2RL1, FKBP10, FKBP7, FOXRED2, GLA, HDAC2, HYOU1, IMPDH2, LARP1, LOX, MARK2, MARK3, MRPS2, MRPS25, MRPS27, MRPS5, NDUFAF1, NDUFAF2, NDUFB9, NEK9, NGLY1, NUP54, NUP62, NUP88, OS9, PLOD2, PRKACA, PTGES2, RAE1, RBX1, RIPK1, SDF2, SIL1, SLC25A21, SLC30A7, SLC30A9, TBK1, TMEM97, ZYG11B
Column: ao3c01625_si_002.xlsx-S2-Supplementary_table_2_-Table_S2_Human_protein_coding_sequences
Caption: ao3c01625_si_002.xlsx

Paper: PMC10357528
